Paper: PMC6112285
Source: Rummagene, which extracts columns of genes from supplementary tables. Genes are given as human symbols even where the study used another organism, and not in the table's order.

Column: Table_1.DOCX-1-No
Caption: Supplementary Figure **S1**  Click here for additional data file
Genes (14): BBS9, C12orf57, C2, C3, C4A, C5, C6, C7, C9, NUCLEOLIN, PLAC8, POLR3H, SUPT20H, TBL1XR1
